Paper: PMC7257249
Gene lists read by software from the paper's tables and supplementary files (Rummagene). Names were converted to human gene symbols, whatever the organism studied; row order is not kept.

Column: EXCLI-19-582-s-007.xlsx-Protein_interaction_network-Unnamed_0
Caption: Supplementary data 2 for Figure 3
Genes (86): CASP6, NOS3, LIG3, TAB2, FADD, POLD3, APAF1, ATP2A1, POLI, CFLAR, TNFRSF10C, CYCS, BECN1, MTOR, PCNA, TP53, RIPK1, RFC4, FASLG, BAK1, CASP9, RFC5, GSK3B, TRPV1, CASP10, TRAF2, CDKN1A, BAX, POLD2, RGS4, MT-CO1, MSH6, PDPK1, ATP2B1, NTHL1, BCL2L1, PIK3CA, AKT1, XRCC1, CYP2D6, FAS, RFC1, CRADD, CYP3A4, BCL2, ATP2B2, CASP7, TSC2, TNFSF10, POLH, RPA1, APEX1, ATP2A3, CASP8, DIABLO, BIRC2, XIAP, POLB, BCL2L11, ATP2A2, HSP90AA1, OGG1, ATP2B4, UQCRFS1, ATP2C2, ATP2C1, TRADD, BAD, FEN1, LIG1, RFC3, BID, TNFRSF10B, PARP1, IKBKG, POLD1, CASP2, FOXO3, MT-CYB, COX4I1, TRAF1, CASP3, CYC1, BIRC3, PPP2CA, TNF

Column: EXCLI-19-582-s-007.xlsx-Protein_interaction_network-Unnamed_1
Caption: Supplementary data 2 for Figure 3
Genes (85): AKT1, UQCRFS1, RPA1, CASP7, LIG1, BAX, TSC2, POLD3, CRADD, CASP9, PPP2CA, ATP2B2, CASP10, DIABLO, NTHL1, POLH, RFC4, FAS, RFC2, BAK1, TRADD, APEX1, BCL2, PCNA, CASP6, BAD, RFC3, ATP2B1, RIPK1, BIRC3, COX5B, TNFRSF10A, HTR1A, RFC5, TAB2, GAA, TRAF1, TP53, XIAP, TNF, HSP90AA1, CYP3A4, CDKN1A, BCL2L11, MT-CYB, CASP2, BIRC2, CASP3, BID, ATP2B4, GSK3B, BCL2L1, OGG1, FOXO3, FASLG, PDPK1, TNFRSF10C, XRCC1, ATP2B3, PARP1, PIK3CA, CFLAR, MSH6, BECN1, APAF1, LIG3, TRAF2, TNFRSF10B, ATP2A2, TNFSF10, MT-CO1, ATP2A3, NOS3, FADD, MTOR, POLI, CYC1, POLD1, FEN1, CYCS, POLB, RFC1, CASP8, ATP2A1, RGS4

Column: EXCLI-19-582-s-001.xlsx-Target_proteins_from_STITCH-Unnamed_2
Caption: Supplement S1
Genes (8): ATP2B3, ATP2B2, ATP2A3, ATP2B4, ATP2C1, ATP2A1, ATP2B1, ATP2A2
